Paper: PMC13789810
Gene lists read by software from the paper's tables and supplementary files (Rummagene). Names were converted to human gene symbols, whatever the organism studied; row order is not kept.

Column: 41523_2026_1012_MOESM1_ESM.docx-5-Gene
Genes (6): CCND1 ESR1 GREB1 PGR SCUBE2 TFF1
